Paper: PMC3399522
Source: Rummagene, which extracts columns of genes from supplementary tables. Genes are given as human symbols even where the study used another organism, and not in the table's order.

Column: v1.xml-Table_2-Gene_Region
Genes (32): MYH7, NOS1AP, TBX20, TBX3, KCNJ2, VTI1A, CDKN2C, CRIM1, GOSR2, MYH6, CDKN1A, ADGRD1, NDRG4, PRKCA, TBX5, FADS1, KLF12, RNF207, KCNQ1, LIG3, LITAF, CASQ2, DKK1, KCNE1, IGFBP3, SLC12A9, SIPA1L1, KCNH2, GJA1, NFIA, ATP1B1, SCN5A
